Paper: PMC12751359
Gene lists read by software from the paper's tables and supplementary files (Rummagene). Names were converted to human gene symbols, whatever the organism studied; row order is not kept.

Column: 13287_2025_4807_MOESM2_ESM.xlsx-module0-CCDC8
Genes (102): CHMP5 DNAJC3 EEF2 EIF5B ERLEC1 ERLIN1 ETF1 GCN1 GRSF1 GSPT1 GSPT2 HUWE1 NPLOC4 NUMB PSMA1 PSMA3 PSMA7 PSMB1 PSMB3 PSMB4 PSMB5 PSMB6 PSMC1 PSMD1 PSMD2 PSMD3 PSMD4 PSMD5 PSMD8 PSMD9 PSME1 PSME2 PSME3 PSMF1 RNF20 RPL10 RPL10A RPL12 RPL13 RPL14 RPL15 RPL17 RPL18 RPL18A RPL19 RPL21 RPL22 RPL23A RPL24 RPL27 RPL28 RPL29 RPL3 RPL30 RPL31 RPL32 RPL34 RPL35 RPL35A RPL36 RPL36A RPL36AL RPL37A RPL38 RPL4 RPL5 RPL6 RPL7A RPL8 RPL9 RPLP0 RPLP1 RPLP2 RPS27A SEC11A SMG9 SPCS2 SPCS3 SRP14 SRP19 SRP54 SRP68 SRP72 SRP9 SRPRA SRPRB SSR1 SSR3 SSR4 TRMT112 UBA1 UBA52 UBA6 UBE2D2 UBE2H UBE2L3 UBE2S UCHL3 UCHL5 UFD1 USP14 USP5

Column: 13287_2025_4807_MOESM2_ESM.xlsx-module1-CCAR1
Genes (67): CDC5L CDK12 CDK9 CTNNBL1 CWC15 DDX42 DDX46 DHX15 DNAJC8 EFTUD2 ESRP1 ESRP2 GPKOW GTF2E2 GTF2F1 HNRNPA0 HNRNPF HNRNPH1 HNRNPH2 HNRNPL HNRNPM HNRNPU HNRNPUL1 IWS1 LSM2 LSM3 LSM8 NELFE PCBP2 PLRG1 POLR1C POLR2A POLR2B POLR2C POLR2E POLR2H PPIE PPIL1 PQBP1 PRCC PRPF19 PRPF31 PRPF4 PRPF6 PRPF8 PUF60 RPRD1B SART1 SF3A1 SF3A3 SF3B2 SF3B3 SF3B5 SF3B6 SMNDC1 SNRNP200 SNRNP40 SNRNP70 SNRPA1 SNRPN SRRM2 SRRT SSU72 SUPT5H TAF15 TIAL1 WBP11

Column: 13287_2025_4807_MOESM2_ESM.xlsx-module2-BMS1
Genes (51): BTF3 EMG1 FAU HEATR1 MPHOSPH10 NOL11 PNO1 RPL13A RPL22L1 RPL26L1 RPL27A RPS10 RPS11 RPS12 RPS13 RPS14 RPS15 RPS15A RPS16 RPS17 RPS18 RPS19 RPS2 RPS20 RPS21 RPS23 RPS24 RPS25 RPS26 RPS27 RPS27L RPS28 RPS29 RPS3 RPS3A RPS4X RPS4Y1 RPS4Y2 RPS5 RPS6 RPS7 RPS8 RPS9 RPSA RSL1D1 TBL3 UTP14A UTP18 WDR36 WDR43 XRN2

Column: 13287_2025_4807_MOESM2_ESM.xlsx-module3-ALYREF
Genes (30): CDC40 COIL CPSF7 CSTF2 CSTF2T CSTF3 FIP1L1 GEMIN5 HTATSF1 LOC102724594 PABPN1 RNPS1 SF3A2 SNRPB SNRPB2 SNRPD1 SNRPD2 SNRPD3 SNRPE SNRPF SNU13 SRRM1 SRSF1 SRSF2 SRSF3 SRSF4 SRSF5 SRSF8 SRSF9 U2AF2

Column: 13287_2025_4807_MOESM2_ESM.xlsx-module4-DAP3
Genes (28): GADD45GIP1 KGD4 MRPL1 MRPL11 MRPL12 MRPL13 MRPL19 MRPL37 MRPL38 MRPL4 MRPL41 MRPL44 MRPL45 MRPL46 MRPL49 MRPL53 MRPS17 MRPS18B MRPS22 MRPS27 MRPS28 MRPS31 MRPS35 MRPS5 MRPS9 PTCD3 TSFM TUFM

Column: 13287_2025_4807_MOESM2_ESM.xlsx-module5-ARCN1
Genes (27): ARF4 ARFGAP1 ARFGAP2 ARFGAP3 CD59 COPA COPB2 COPG1 COPZ1 COPZ2 ERGIC1 GBF1 GOLGB1 KDELR1 NBAS RAB1B RINT1 SPTAN1 SPTBN1 STX18 SURF4 TMED10 TMED2 TMED3 TMED7 TMED9 USE1

Column: 13287_2025_4807_MOESM2_ESM.xlsx-module6-MT-ND1
Genes (24): NDUFA10 NDUFA11 NDUFA12 NDUFA13 NDUFA5 NDUFA6 NDUFA7 NDUFA8 NDUFA9 NDUFAB1 NDUFAF2 NDUFB1 NDUFB10 NDUFB11 NDUFB4 NDUFS1 NDUFS3 NDUFS4 NDUFS5 NDUFS6 NDUFS8 NDUFV1 NDUFV2 TIMMDC1

Column: 13287_2025_4807_MOESM2_ESM.xlsx-module7-AAK1
Genes (21): AGFG1 AP2A1 AP2A2 AP2B1 AP2M1 AP3S1 CLTB CLTC DAB2 EPN1 EPS15L1 GPR107 HIP1 ITSN1 PACSIN2 PICALM REPS1 SCARB2 STAM TF TGOLN2

Column: 13287_2025_4807_MOESM2_ESM.xlsx-module8-EML4
Genes (20): IPO8 NUP133 NUP153 NUP155 NUP160 NUP205 NUP35 NUP50 NUP88 NUP93 POM121 POM121C RAE1 RANGAP1 SEC13 SEC23IP SEC31A TFG TPR XPOT

Column: 13287_2025_4807_MOESM2_ESM.xlsx-module9-ABI1
Genes (19): ARAP3 ARHGAP1 ARHGAP31 ARHGEF1 ARHGEF18 BAIAP2 ELMO2 EXOC3 GNA13 MYH10 MYO9B NCKAP1L PIR RAC1 RALA RAP1GDS1 RHOG RRAS SRGAP1

Column: 13287_2025_4807_MOESM2_ESM.xlsx-module10-ACTR1A
Genes (19): AHCTF1 CAPZA1 CAPZA2 CAPZB DCTN2 DCTN4 DCTN5 DYNC1H1 DYNC1I2 DYNC1LI1 DYNC1LI2 DYNLL1 DYNLL2 DYNLRB1 NDE1 NUDC SFI1 TUBG1 TUBG2
